Paper: PMC9932968
Source: Rummagene, which extracts columns of genes from supplementary tables. Genes are given as human symbols even where the study used another organism, and not in the table's order.

Column: DataSheet_1.xlsx-Supplementary_Table_1-Supplementary_Table_1_Top_ranking_MC-associated_genes_alghorithm-based_random_forest_calculation; DataSheet_1.xlsx-Supplementary_Table_1-Unnamed_7
Caption: Click here for additional data file
Genes (78): FMO5, ANXA10, GPX2, FER1L6, FAM177B, REG4, FOXA3, FUT6, TM4SF20, GPA33, PLA2G10, ERN2, SLC2A2, GUCY2C, ADH1C, CEACAM5, TFF3, TFF1, TM4SF4, CLCA1, LGALS4, TINAG, EPS8L3, SMIM31, GCNT3, C4BPB, SPINK4, ANKS4B, DUOXA2, ADGRG7, ATOH1, SLC26A3, MUC3A, KRT20, CEACAM6, PHGR1, HEPACAM2, VIL1, CDHR5, CTSE, MUC5AC, DUOX2, CDHR2, TCN1, MGAM2, ALDOB, SULT1B1, UGT2B15, PRIMA1, SPINK1, SLC17A4, ARL14, MYO1A, APOBEC1, OLFM4, PRSS3, HNF4A, SLC39A5, SMPD3, SI, MUC17, MUC2, TRIM31, BTNL8, MOGAT2, IYD, RNF128, MYO7B, NHERF4, CLRN3, A1CF, HHLA2, ADH4, BTNL3, TMEM229A, ONECUT3, AKR7A3, MUC13
